Paper: PMC7760973
Gene lists read by software from the paper's tables and supplementary files (Rummagene). Names were converted to human gene symbols, whatever the organism studied; row order is not kept.

Column: genes-11-01418.nxml--Disease
Caption: the three possible reading frames, generating homopolymeric, di-, tetra- or penta- repeat peptides [1,5,6,7] (**Table 1**)  Neurodegenerative and neuromuscular diseases with antisense repeat expansion transcriptionATXN2UnknownATXN7Transcriptional regulation of ATNX7ATXN8(CTG)>80BEAN1PhosphorylationFXNNOP56C9ORF72FMR1NOTCH2NLCLOC642361HTTHTT regulationJPH3DMPKRegulation of DMPK expressionCNBP
Genes (9): NOP56 NOTCH2NLC ATXN7 JPH3 FXN CNBP TWNK DMPK HTT
